Paper: PMC12315935
Gene lists read by software from the paper's tables and supplementary files (Rummagene). Names were converted to human gene symbols, whatever the organism studied; row order is not kept.

Column: iovs-66-9-65_s003.xls-CGRP-OE_vs_CGRP-VEC_up-gene_id
Genes (66): A2M, ACP3, ADSS1, AGR2, AKR1B15, ALDH3B2, ALDOC, ALX4, ANG, ATAD3C, BMF, BTN3A3, C1R, C1S, CALCA, CASP14, CCN5, CFB, CLEC7A, CTSS, DEPP1, DHRS9, EGLN3, ETV7, FOLR1, GPM6A, H1-3, HLA-DMA, IFI44, IFI44L, IFIT1, IGFL1, IL32, KMO, LRG1, LXN, MAF, MAP7D2, MARCO, MMP13, MUC20, MX2, OAS2, OTULINL, PKD1L2, RARRES1, RTP4, S100A7, S100A8, S100A9, SAA1, SERPINA3, SERPINB3, SERPINB4, SERPING1, TCHHL1, TLR1, TMPRSS3, TMPRSS4, TNFSF9, TRIM22, TRIM31, UBA7, UBD, VTCN1, WFDC3

Column: iovs-66-9-65_s003.xls-CGRP-OE_vs_CGRP-VEC_down-gene_id
Genes (7): BDNF, IL1A, INSYN2B, MMP1, MSRB3, PRDM8, PTGS2

Column: iovs-66-9-65_s003.xls-HCET-NC_vs_CGRP-VEC_up-gene_id
Genes (752): A2M, ABCA12, ABCB6, ABHD17B, ACER2, ACRBP, ACTA1, ADAMTS1, ADAMTS15, ADAMTS7, ADCY1, ADGRE2, ADM, ADSS1, AHDC1, AHNAK2, ALDH2, ALDOC, ALPK3, ALX4, AMIGO3, AMY2B, ANKRD33B, ANKRD37, AOC2, AOC3, APC2, ARC, ARG2, ARHGAP30, ARID5A, ARID5B, ARK2C, ARL4D, ARRDC3, ASIC3, ASPNAT, ATAD3C, ATF3, ATOSA, ATP1A3, ATP1B2, ATP2A1, ATP6V0D2, AVIL, BACH1, BAG3, BAHCC1, BAMBI, BBC3, BCL11B, BCL2L11, BCL6, BCL9, BCOR, BCORL1, BIK, BLACAT1, BMF, BMP2, BRD2, BRD3, BSN, BTG2, BTLA, C11orf96, C14orf132, C18orf32, C1QTNF12, C1R, C1S, C1orf115, C1orf162, C21orf91, C2orf66, C2orf72, C5AR1, C9orf152, CABYR, CALB1, CARD6, CASP10, CASP14, CASP3, CASS4, CBARP, CBR3, CBX4, CCDC117, CCDC134, CCDC157, CCDC17, CCDC194, CCM2L, CCNE2, CCNG2, CCNP, CD14, CD200R1, CD74, CDC42EP4, CDK5R1, CDKN1A, CDKN1C, CDKN2B, CEACAM19, CEBPA, CEBPD, CEL, CELSR3, CFAP96, CFB, CFI, CGAS, CHD5, CHRM4, CHRNA10, CIC, CILP2, CISH, CITED2, CLK1, CLU, CMPK2, CNNM4, COL11A2, CPEB2, CREBRF, CSF1, CSPG5, CSRNP1, CSRNP2, CXCL8, CYBA, CYP4F3, DAB2, DCAF4L1, DCST2, DDN, DDR2, DEDD2, DEPP1, DIPK2A, DISP3, DLL1, DLL4, DLX2, DLX3, DMBX1, DNAJB1, DNAJB4, DNAJB9, DOK3, DRC1, DRC5, DSEL, DUSP1, DUSP2, DUSP6, DYRK3, EDN2, EEIG1, EFCAB12, EFCAB8, EFNA2, EFNA3, EFNA4, EFNB1, EFNB2, EGLN3, EGR1, EGR2, EGR3, EID3, ELOVL4, EPC1, EPHB3, EPOR, EPPK1, ERF, ERN1, ETV7, FA2H, FAM111B, FAM117A, FAM131A, FAM171B, FAM194C, FAM222A, FAM229A, FAM43A, FAM53C, FAM78A, FBXO32, FBXW10, FEM1C, FERMT3, FES, FGF11, FGF18, FGFR3, FILIP1L, FITM1, FLRT3, FN3K, FOS, FOSB, FOSL2, FOXA1, FOXB1, FOXC1, FOXC2, FOXD4L1, FOXJ1, FOXO4, FOXO6, FOXQ1, FRAT1, FRAT2, FRG2B, FRK, FRMD4B, FZD1, FZD10, FZD4, FZD5, FZD7, FZD8, GABRE, GABRQ, GABRR2, GADD45G, GAN, GAREM1, GARIN1A, GARIN4, GATA2, GATA6, GBP4, GBX2, GCNA, GCNT2, GDF15, GDNF, GEM, GLCCI1, GLIS2, GLUL, GNE, GNRH1, GPHRB, GPNMB, GPR146, GPR35, GPR75, GPR83, GPRIN2, GRB7, GRIN2C, GRIN2D, GTF2B, GZMM, H2AC25, H2BC21, H3C2, H6PD, HAL, HAP1, HAPLN3, HAS3, HBEGF, HBP1, HCLS1, HELZ2, HES2, HES7, HEXIM1, HHEX, HIC1, HIC2, HMGCR, HMGCS1, HMOX1, HOXA5, HOXC4, HOXC6, HPX, HS6ST1, HSD17B6, HSPA1A, HSPA1B, HSPA1L, HSPA2, HSPA6, HSPA8, HSPH1, ICOSLG, ID2, IDI1, IER3, IER5, IER5L, IFI44, IFI44L, IGF2, IGSF9B, IHH, IL10RA, IL18BP, IL21R, IL32, IL6R, ING1, INKA2, INO80D, INPP5J, INSIG1, IQCN, IRF8, IRS2, IRX2, IRX5, ISL1, ISYNA1, ITGA10, ITPKB, JMY, JUN, JUNB, JUND, KANK4, KANSL1L, KBTBD8, KCNC3, KCNJ14, KCNJ2, KCTD11, KCTD12, KDM3A, KDM6B, KIF21B, KIF26A, KIF27, KITLG, KLF2, KLF4, KLHDC7B, KLHL15, KLHL21, KLHL24, KLHL25, KLHL28, KMT2D, LAG3, LAMP3, LASP1NB, LBH, LCT, LDLR, LFNG, LGSN, LHX1, LMX1B, LOC102723996, LOC102724428, LOX, LRAT, LRATD1, LRIT3, LRRC3, LRRK1, LRRN4CL, LRTM3, LSMEM1, MAF, MAFA, MAFB, MAFF, MAP1A, MAP3K8, MED26, MERTK, MEX3A, MEX3B, MICB, MIDN, MKNK2, MMP13, MN1, MOB3C, MSMO1, MSX1, MSX2, MT-ND5, MT-ND6, MT1E, MT1F, MT1X, MTCL2, MTHFR, MUC1, MUC20, MX2, MXD1, MXRA5, MYCL, MYLIP, MYLK2, MYORG, MYT1, N4BP2L1, NABP1, NATD1, NCR3LG1, NECTIN1, NEDD9, NES, NFKBIA, NFKBID, NFKBIE, NFKBIZ, NGFR, NHLH1, NKD1, NKX3-1, NLGN3, NOL4L, NOS3, NOTCH1, NPIPA7, NPIPB6, NPTXR, NR1D1, NR4A1, NR4A2, NR4A3, NRARP, NUFIP2, NUTM2A, NUTM2D, NUTM2E, NXF1, OAS1, OAS2, ONECUT2, ORAI3, OSGIN1, OSR1, OSR2, OTUD1, OTUD3, OVGP1, OVOL1, PABPC4L, PADI2, PAG1, PANO1, PAPLN, PARD6B, PAX9, PCDH10, PCDH9, PCF11, PDGFA, PDK4, PELI1, PER1, PFKFB3, PGAM2, PGF, PGM2L1, PHACTR4, PHETA1, PHKG1, PIK3IP1, PIK3R1, PIK3R3, PILRA, PIM2, PIM3, PITX2, PKD1, PLAG1, PLCXD1, PLEKHM3, PLEKHO2, PLIN1, PLIN4, PLPP3, PMAIP1, PNLDC1, PNRC1, POFUT4, POU2F2, POU3F1, POU6F1, PPFIA4, PPM1K, PPP1R10, PPP1R13B, PPP1R15A, PPP1R3C, PRDM1, PRDM2, PRDM6, PRR18, PRRG4, PRSS27, PTAFR, PTCH1, PTGER4, PYGM, RAB3A, RAPGEFL1, RAPSN, RASD1, RASD2, RASGEF1B, RASL11A, RASL11B, RBBP6, RBM46, RDH10, REC8, REL, RESF1, RFPL4A, RGCC, RGS16, RGS2, RHBDL1, RHOB, RHOV, RIMS4, RLF, RND1, RNF103, RNF112, RNF122, RNF19B, RNF225, RNF227, RORA, RSAD2, RSRP1, RTL5, RTN4R, RYBP, S1PR3, SAA2, SARM1, SAT1, SBK1, SBSN, SC5D, SCARF2, SCX, SELENOP, SEMA6C, SERPINA3, SERPINB3, SERPINB4, SERPING1, SERTAD1, SERTAD2, SERTAD3, SESN3, SETD1B, SGK1, SGK2, SHISA2, SIK1, SIRT1, SIX2, SIX4, SKI, SLC15A3, SLC22A1, SLC22A14, SLC22A23, SLC25A25, SLC25A34, SLC2A14, SLC2A3, SLC30A1, SLC30A3, SLC45A4, SLC5A3, SLC7A8, SLC9A1, SLFN11, SLFN5, SMAD6, SMAD7, SNAI1, SNORC, SNPH, SOCS1, SOCS3, SOWAHB, SOWAHD, SOX18, SOX30, SOX4, SP6, SPDYA, SPEM2, SPMIP1, SPMIP6, SPOCK2, SPRED3, SPRY2, SPRY4, SPSB1, SSUH2, STARD4, STARD5, STK17B, STON1, STOX1, SYNDIG1L, SYNM, TAGLN3, TAMALIN, TBC1D3D, TBR1, TBX2, TBX3, TCAF2, TCP11L2, TDRD6, TENT5A, TENT5B, TENT5C, TESK2, TET1, TEX14, TFAP2C, TFAP2E, TFCP2L1, TGFB3, TIGD3, TINCR, TIPARP, TMEM236, TMEM269, TMEM74, TMEM81, TMEM86A, TMEM88, TMPRSS3, TNFRSF10D, TNFSF10, TNFSF14, TNFSF9, TNK1, TNNT2, TNXB, TOB1, TOB2, TP53INP2, TP73, TPRN, TRAFD1, TREX2, TRIB1, TRIM22, TRIM52, TRIM72, TSC22D2, TSHZ1, TSNARE1, TSPYL2, TUBA8, TXNDC16, UBALD2, UBAP1L, UBC, UBN2, UBXN7, UCP3, ULK1, UNC5B, UNC5CL, UNKL, USF3, USP17L1, USP17L4, VAMP1, VAMP7, VASH1, VCPIP1, VIPR1, VTCN1, VWA5B2, VWA7, VWCE, WDR47, WHAMM, WNK4, WSB1, XAF1, YPEL2, ZBED6, ZBTB34, ZBTB43, ZC3H12A, ZC3HAV1, ZCCHC14, ZCCHC2, ZCCHC24, ZFAND5, ZFHX2, ZFHX3, ZFP36, ZFP36L1, ZGLP1, ZKSCAN2, ZNF114, ZNF160, ZNF253, ZNF264, ZNF275, ZNF296, ZNF385C, ZNF425, ZNF431, ZNF440, ZNF460, ZNF469, ZNF486, ZNF490, ZNF503, ZNF513, ZNF547, ZNF606, ZNF618, ZNF646, ZNF654, ZNF66, ZNF669, ZNF703, ZNF713, ZNF714, ZNF730, ZNF799, ZNF8, ZNF823, ZNF843, ZNF844, ZNF862, ZNF92
